Paper: PMC6060014
Source: Rummagene, which extracts columns of genes from supplementary tables. Genes are given as human symbols even where the study used another organism, and not in the table's order.

Column: NIHMS958880-supplement-1.docx-3-Gene_Name
Caption: tubular atrophy, luminal hyaline casts and interstitial inflammation suggesting nephronophthisis. Chest radiograph was unremarkable (**Fig S1**)
Genes (299): ADCY3, ADGRV1, AHI1, AK7, AK8, ALMS1, ARF4, ARL13B, ARL3, ARL6, ASAP1, ATXN10, B9D1, B9D2, BBS1, BBS10, BBS12, BBS2, BBS4, BBS5, BBS7, BBS9, C2CD3, CBY1, CC2D2A, CCDC28B, CCDC39, CCDC40, CCP110, CDH23, CEP104, CEP135, CEP164, CEP20, CEP250, CEP290, CEP41, CEP72, CEP83, CEP89, CEP97, CFAP100, CFAP410, CFAP418, CLDN2, CNGA2, CNGA4, CNGB1, CPAP, CRB3, CROCC, CTNNB1, DCDC2, DISC1, DNAAF1, DNAAF11, DNAAF19, DNAAF2, DNAAF3, DNAAF4, DNAAF5, DNAH1, DNAH10, DNAH11, DNAH2, DNAH5, DNAH6, DNAI1, DNAI2, DNAI4, DNAL1, DNALI1, DPCD, DPYSL2, DRC1, DRC4, DRD1, DRD2, DRD5, DVL1, DYNC2H1, DYNC2I1, DYNLT1, EFHC1, EVC, EVC2, EXOC3, EXOC4, EXOC5, EXOC6, EXOC6B, FAM161A, FBF1, FLNA, FOXJ1, FUZ, GLI1, GLI2, GLI3, GLIS2, GPR161, GSK3B, HAP1, HNF1B, HSPA8, HTR6, HTT, HYDIN, HYLS1, IFT122, IFT140, IFT172, IFT20, IFT22, IFT25, IFT27, IFT38, IFT43, IFT46, IFT52, IFT54, IFT56, IFT57, IFT70A, IFT74, IFT80, IFT81, IFT88, INPP5E, INTU, INVS, IQCB1, JADE1, KIF17, KIF19, KIF24, KIF27, KIF3A, KIF3B, KIF3C, KIF7, LCA5, LZTFL1, MAK, MAL, MAPRE1, MCHR1, MKKS, MKS1, MLF1, MNS1, MYO15A, MYO7A, NEK1, NEK2, NEK4, NEK8, NGFR, NIN, NINL, NME5, NME7, NME8, NOTO, NPHP1, NPHP3, NPHP4, NUP214, NUP35, NUP37, NUP62, NUP93, OCRL, ODAD1, ODF2, OFD1, ORC1, PACRG, PAFAH1B1, PARD3, PARD6A, PCARE, PCDH15, PCM1, PDE6D, PDZD7, PIBF1, PKD1, PKD1L1, PKD2, PKHD1, PLK1, POC1A, POMK, PTCH1, PTPDC1, RAB11A, RAB11FIP3, RAB17, RAB23, RAB3IP, RAB8A, RAN, RANBP1, RFX3, RILPL1, RILPL2, ROPN1L, RP1, RP2, RPGR, RPGRIP1, RPGRIP1L, RSPH1, RSPH3, RSPH4A, RSPH9, RTTN, SASS6, SAXO6, SCLT1, SDCCAG8, SEPTIN7, SHH, SLC47A2, SMO, SNAP25, SNX10, SPA17, SPAG16, SPAG17, SPAG6, SPATA7, SPEF2, SSNA1, SSTR3, STIL, STK36, STK38L, STOML3, STX3, SUFU, SYNE2, TBC1D30, TBC1D7, TCTN1, TCTN2, TCTN3, TEKT2, TEKT4, TEKT5, TMEM138, TMEM216, TMEM231, TMEM237, TMEM67, TNPO1, TOPORS, TPPP2, TRAPPC10, TRAPPC3, TRAPPC9, TRIM32, TRIP11, TTBK2, TTC12, TTC21B, TTC29, TTC8, TTK, TTLL3, TTLL6, TTLL9, TUBA1A, TUBA1C, TUBA4A, TUBB2A, TUBB2B, TUBB3, TUBE1, TUBGCP2, TUBGCP3, TUBGCP4, TUBGCP5, TUBGCP6, TULP1, TULP3, ULK4, USH1C, USH1G, USH2A, VDAC3, VHL, WDPCP, WDR19, WDR35, WHRN, XPNPEP3, ZNF423
